Paper: PMC11828949
Source: Rummagene, which extracts columns of genes from supplementary tables. Genes are given as human symbols even where the study used another organism, and not in the table's order.

Column: 41598_2025_90011_MOESM1_ESM.xlsx-Sheet1-Unnamed_0
Genes (99): KIT ALDOA SYK NQO1 HDAC2 MIF EGFR CASP7 PPARA SIGMAR1 PDE4B ESR2 ANXA5 CCNT1 OXTR MMP12 RARA MET FABP4 F2R MMP2 CYP3A4 GSTM2 JAK3 FABP6 CASP3 ABCB1 HMOX1 JAK1 NR1H4 AKT1 MDM2 RARB VDR CTSS HTR1A ISG20 CBR1 CDK6 MAPK3 MMP13 AKT2 GRB2 NR1I2 HDAC1 SLC6A2 GSTM1 CXCR4 REN INSR FGF1 ACE2 DPEP1 MMP3 TNF NOS3 MTOR NR1H3 ERBB4 JAK2 HRH1 F2 DRD2 EPHB4 GSK3B FGFR1 NR1H2 SRC IL2 BMP2 HTR2A CCL5 PIK3CA ALDH2 LIPG SLC6A4 MAPK1 ESR1 CCNA2 DPP4 ADAM17 PARP1 GSTP1 MMP8 PRKCB CCR2 BACE1 PIM1 NOS2 XIAP PLG MMP1 RXRA LIPC SHBG HCK MMP9 BCHE SLC6A3

Column: 41598_2025_90011_MOESM4_ESM.xlsx-OMIM-Unnamed_5
Genes (12): ABCB1 ATG16L1 INAVA IL10RA IL10RB IL23R IRGM TGFB1 IRF5 IL37 NOD2 CARD8

Column: 41598_2025_90011_MOESM5_ESM.xlsx-OMIM-Unnamed_5
Genes (11): UGT2B17 SLC34A1 PDLIM4 CALCR WNT1 LRP5 COL1A1 COL1A2 PLS3 NHERF1 COPB2

Column: 41598_2025_90011_MOESM6_ESM.xlsx-Swiss_Target-常用名
Genes (99): DRD2 ADRA2B MCHR1 MTOR DRD3 MC3R ADRA1D MC1R BCHE SIGMAR1 UTS2R HTR1D PLG HTR4 SLC33A1 MAPK1 EGFR HTR2A PIM2 HTR7 CTSS OPRK1 MC4R HTR2C JAK3 OPRM1 LIPG HTR6 MDM2 HDAC1 MMP2 MMP9 LTA4H CCR3 MMP13 HDAC3 BACE1 MMP1 BMP1 TACR1 JAK1 ADRA2C REN NPY5R AKT1 KLKB1 DRD4 SLC6A4 SLC6A2 CCR2 PIM3 ADRA1B CHRM2 GSK3B PARP1 CHRM1 TACR3 HDAC8 GNRHR F10 ADAM17 MAPK3 LIPC PIM1 NPBWR1 AVPR2 OPRD1 ADRA2A SGPL1 JAK2 GRM5 SLC6A3 HTR1A MMP8 AVPR1A MC5R HRH1 DRD1 SYK ABCB1 CYP3A4 CCR5 TNF MELK CALCRL CXCR4 MDM4 F2R OXTR ADRA1A F2 HDAC6 SLC6A5 HTR2B TACR2 KCNH2 PIK3CA PRKCB HDAC2

Column: 41598_2025_90011_MOESM6_ESM.xlsx-Targets_after_deduplication-Unnamed_0
Genes (213): PLAT GSTM2 MMP9 PDE5A KIF11 OPRM1 ACE2 CMA1 AVPR2 PNMT PDPK1 PTK2 NOS2 CCR2 CYP3A4 REN DPP4 AKT1 DRD2 CXCR4 KIT NR3C1 RARB NQO1 SYK PIM1 F10 MDM4 TACR1 OXTR GSTT2 ADRA1D MELK TACR2 FABP6 FABP7 HTR2C PIK3CA PIMREG MMP8 DRD3 FGFR1 SRC BMP1 XIAP HDAC6 PADI4 NR1I2 DRD1 PARP1 MAPK3 PAK5 PDE3B JAK1 F2R QPCT OPRD1 GRB2 ARSA CASP3 HDAC3 UTS2R CALCRL JAK3 CD1A NPBWR1 PAK6 IL2 SLC6A4 FNTA SPAG1 NR1H2 RARA SLC6A5 CHRM2 CYP21A2 FABP5 SIGMAR1 SLC6A2 TGM3 ADH1B AHCY ZAP70 C1S GSTM1 CTSG MAPK1 BMP2 PPARA THRB PIM3 HTR6 HDAC1 TACR3 JAK2 CCNA2 GALE MET MIF TNF ADRA1A GSK3B MC1R SERPINA1 SLC33A1 NR1I3 RORA LIPG AURKA NR3C2 BRAF SHBG AVPR1A PDE4B HMOX1 CHRM1 ADH5 RXRA HTR2A LCK AKT2 NPY5R RTN4R MMP3 MMP12 MC4R KLKB1 DRD4 ISG20 HDAC8 EGFR MMP13 HTR7 PLG PGF CHEK1 F2 NCKAP1 OAT ADRA2A MMP1 CCNT1 PIM2 GSTP1 SGPL1 CBR1 CTSV VDR CCL5 EPHA2 CCR3 LTA4H HDAC2 MMP2 SETD7 FGF1 APOA2 KCNH2 MCHR1 FABP4 ALDH2 PDE4D HCK MC5R CDK6 RARG EPHB4 DPEP1 GSTO1 NR1H4 PRKCB LIPC STS SLC6A3 GNRHR FDPS MDM2 CTSS ANXA5 ERBB4 BCHE SULT1E1 DCK ESR2 HRH1 DHFR HTR1D LCN2 ESR1 CSK ABCD2 OPRK1 INSR ADAM17 MTOR NR1H3 ADRA2C MC3R ADRA1B CCR5 CFB PDK2 CASP7 HTR2B ADRA2B HTR4 WAS ALDOA NOS3 BACE1 HTR1A ABCB1 GRM5
